Gene lists read by software from the paper's tables and supplementary files (Rummagene). Names were converted to human gene symbols, whatever the organism studied; row order is not kept.

Genes (5): CREBBP EED FAM111A SPTB TSC2
Column: DataSheet_1.docx-3-Gene
Caption: and NCBI Primer-Blast (http://www.ncbi.nlm.nih.gov/tools/primer-blast/). PCR amplification was performed with each pair of primers ( **Supplementary Table S1**)  Click here for additional data file

Genes (6): EFTUD2 IFT172 LZTR1 MKKS PDYN PIEZO2
Column: DataSheet_1.docx-4-Gene
Caption: and NCBI Primer-Blast (http://www.ncbi.nlm.nih.gov/tools/primer-blast/). PCR amplification was performed with each pair of primers ( **Supplementary Table S1**)  Click here for additional data file

Genes (7): AHDC1 COL2A1 FGFR1 JAG1 LZTR1 MYH7 SETBP1
Column: DataSheet_1.docx-5-Gene
Caption: and NCBI Primer-Blast (http://www.ncbi.nlm.nih.gov/tools/primer-blast/). PCR amplification was performed with each pair of primers ( **Supplementary Table S1**)  Click here for additional data file

Paper: PMC6706460
